Source: Rummagene, which extracts columns of genes from supplementary tables. Genes are given as human symbols even where the study used another organism, and not in the table's order.

Genes (265): KCNJ12, NDUFV2, SYNGR3, KRAS, SLC6A17, PLXNA4, SYNGR2, CASKIN1, SNCAIP, GPHN, NRXN2, SF3B2, EPS15, KCNA3, ATP6V1G1, DYNC1LI1, OGDH, EPB41, CAMK2A, GNAZ, RASAL2, CNTNAP1, GNAQ, PLCB1, ARPC2, RAB7A, CLCN3, MAPK8IP1, RAB2B, IL5RA, GNAI2, AP1G1, CHAT, NAPG, TTYH2, AQP4, LY6H, CAV1, TMED9, EPN2, TLN2, PPFIA1, NDRG2, TUBA1B, NPTN, SCN2A, SPTBN4, NDUFV3, PIP5K1C, ASPM, ACTN3, WWP1, SLC3A2, TPI1, DLG3, MBP, LCAT, NDUFB4, TNR, TLN1, S100A13, DBNL, SYNGR4, RIMS2, ATP6V1G3, HGS, PPFIA4, HORMAD1, CACNA2D1, CHCHD3, FXYD2, COL5A3, STX6, CDH2, PGM1, ACTN2, ATP2B1, RIMS1, STX4, TUBB4A, EXO5, MAPK1, SERTAD4, PCLO, ATP2B4, AP2A1, ATP2B3, PLXNA2, SYNJ2, RAB3D, OGDHL, CNTN1, LRRC47, MGST3, CTBP1, SLC6A1, ACTN1, SLC1A1, UQCRB, OSCP1, TMEM65, NDUFA10, PAPLN, SLC4A4, STXBP2, PRKG1, TPM1, PDP1, WDR7, SV2B, SDCBP, ARPC3, GNA12, DNAJC5, ATP1B2, DPP10, SAMM50, ATP6V1B1, GIT2, SPHK2, WNT10A, COL1A1, EHD3, NDUFC2, ME3, ATP1A4, JUP, RALA, DNM2, GOLPH3, BSN, FXYD6, ADAM22, SLC32A1, IGSF8, AMHR2, ALPL, STX7, SPTBN1, MOK, ALCAM, SNAP29, KIF1A, ARHGEF7, DLG1, SIRPA, DPP3, MAPK8IP3, KCNAB2, SNRPA1, SFXN1, RUNX3, CD81, SLC30A3, ATP1A1, GNAI3, SGTA, PRKCG, SPTBN2, GAK, L1CAM, RABGAP1L, BRSK2, NRCAM, VGF, SLC1A3, MAP6, SYN3, PDK1, VPS35, ADD1, GNAS, SV2C, FXYD7, BSG, UQCRQ, SYBU, ATP12A, SYNGR1, GNA13, STX1A, KCNAB1, UQCRH, SNPH, PINK1, VAMP1, XYLT1, ARL2BP, PGK2, PPFIA3, SNAP47, PRPS1, STXBP5, MPP2, CSRP1, RAB3GAP1, MTCH2, PLEC, SCN1A, NDUFA6, ERC2, DPP4, ANK2, CASK, NFASC, PPP3CC, SLC17A7, SYT2, BASP1, GPM6A, NDUFA2, HEPACAM2, ALDH1L1, SLC6A11, ADAM23, CDC42, UBB, LGI1, POP4, EXOC4, ATP6V1H, SOX4, ANXA5, TUBB2B, ATP6V0D2, QDPR, CD47, ATP6V1G2, SOD1, PPP3CB, KCNA1, UNC13A, PRKCA, CPNE5, ATP6V1C2, WASL, HBD, GNAL, SLC25A12, LDHA, NDUFS2, CDK5, STX12, ARPC4, STXBP6, PTK2, PRKAG3, ATP2B2, SRC, NRXN1, CYFIP1, LINGO1, CSNK2A1, STON2, NCAM2, TUBB1, RABAC1, NIPSNAP2, SCAMP3, ATP6V1F, CYC1, DDR1, GDF7, RAB5A, RAB6B
Column: NIHMS1537431-supplement-4.xlsx-Data_Figure_5F-Unnamed_8
Caption: because of the relative enrichment of these proteins in the presynaptic compartment (Figure 5A; **Table S3**)

Genes (2361): NDUFS2, ARHGEF11, MAPK9, PPP6C, GABRB1, AKT1, GLYR1, SGIP1, SNAP29, CADM4, RPL10A, GRM1, CYTH3, GMPPA, MARCKSL1, ALOX15, PGAP1, MYADM, DYNLL2, PTPN9, STRAP, SLC30A1, CFL1, YWHAB, SLC44A2, DCPS, MSRB2, VPS25, CHKB, YIF1B, PDS5B, CLN8, CNOT9, PHYHIPL, PIK3R1, PSMB7, CCDC43, FNBP1, CX3CL1, GDI1, CPE, PYGB, HSD17B12, EXOC4, SMIM13, COQ3, ADGRG1, PICK1, EML2, RPS27, SSBP1, SCAMP5, MECP2, GRN, EIF4A2, RTN3, FAU, OSTF1, TRIM2, ANXA2, FTCD, FAHD2B, PPP1R2, CACNB3, PHAF1, ACOT8, RAB3GAP2, ITPR1, DYNC1H1, PIGU, KCNC2, FHL1, GFM1, NUBP2, TMEM132A, WDR1, PSMC3, ATP12A, BCAR1, TBCE, ARL3, PRKG2, VCAN, SH3GLB1, RPL28, SERPINH1, C3, ARHGEF9, PGAM1, CXADR, DCXR, RPS15, ACTG1, NTRK2, VPS33B, USP15, PTDSS1, ERMP1, SCARB2, NSFL1C, CNP, EPHB6, MYG1, CC2D1B, MAP3K7, THOP1, ALDOB, SYT11, QDPR, YME1L1, ACHE, ACAD11, MTHFD1, KLHL22, TOLLIP, HDGFL3, LBR, MIMS1, SCD, GNB5, OXR1, RAB4A, SLC6A9, SLC2A1, HINT1, PITPNB, CP, DNAJC8, GATM, TTL, EHD2, WNK1, BRSK1, KCNA1, TUFM, MYO1D, NECAB1, CSNK2B, PYROXD2, VCAM1, RPS25, PLEC, EPN3, AK1, HBB, TNR, SYNPO, PACS1, SNAP23, ARF1, BLVRA, DNAJC10, DNM1, SFXN3, CNN3, CRYM, NAXD, NUCKS1, PRKAR2B, NDUFAF5, OCLN, ALDH6A1, GJA1, ARHGEF7, TST, RPS23, EPHB1, KCNJ3, CCDC91, SUOX, AHI1, ATP6V1E1, APMAP, UQCRFS1, CCT4, JAM3, PRDX1, CNTN4, TRPV2, GPR158, CDK18, ATP6V1C1, EIF2B2, SLC12A5, ACAA2, GC, PDLIM5, MOBP, PDIA6, APOH, ABCB6, GDI2, DLGAP3, DARS2, CDH4, RPS21, HCN2, ATAD3A, SLC7A5, ATP2A2, NCLN, MAN2C1, RAB2A, PTPRN2, OLFM1, PLCD1, TTR, CACNA2D1, NRAS, UBQLN1, PRXL2A, CTPS2, EEF1D, SLC25A4, ARL5A, HMGA1, RPS5, SLC1A2, CRBN, OGFR, TMEM168, MT-ND1, TECR, PPP3R1, ALDH9A1, PRSS2, NCS1, SIPA1L2, RAB7A, APRT, RABGGTB, PGLS, ARF6, NCAN, TOMM34, ITGB1, GAPDH, NDUFA9, KCNAB2, IFT22, PRPSAP1, PMPCB, MGLL, ATP5PF, SLC8A2, AIF1, GPSM1, RAB18, GDA, PHYHIP, RACK1, CDC42EP2, EIF3D, CHPT1, IDI1, ERLIN2, DPYSL5, UCHL1, ACADM, MTOR, RMDN3, SNAPIN, PRKRA, NSMF, PTBP1, PTBP2, GLRB, RPL7, MAP2, ACADL, TIPRL, VGF, TMEM38A, UBA5, ENTPD2, CPLX2, RALGAPB, MSRA, DPP6, RYR2, BAG6, TUBG1, CAPZA2, PSMC5, UNC119, SMAD1, SPR, TAGLN2, CSRP1, OSBPL1A, SLC6A11, RPN2, DHCR7, SDF4, FSCN1, ITM2C, PBXIP1, KALRN, EMB, FARP1, PYCR3, SCG3, ACTR1A, PAK3, TMEM126A, THTPA, STX1A, GSTP1, MAP2K1, BCKDHB, APOA4, EIF4A3, PI4K2A, PSMD1, TPT1, TMED10, CPLX1, MESD, DAB2IP, ATG9A, TMEM35A, LZTFL1, NOS1, GNAZ, CZIB, PPP1R9B, PEX5L, HADHA, SLC4A1, RPL5, MRPL11, CA2, SLC20A2, COPS3, INPP4B, EZR, PRXL2B, LTAP1, RIC8A, EEF1G, HK2, D2HGDH, FRRS1L, DDAH1, NAMPT, RUVBL1, SAMM50, SCAMP4, SSRP1, FAF2, PHYH, TPP2, SUB1, TOMM40, VDAC2, VAMP7, RHEB, TUBA1C, PHB2, AKR1C3, CNTN1, CAVIN2, ARF5, PTGR2, NDUFV3, RPS3, SPARC, RPS12, ESYT1, VAPA, LACTB2, SH3GL1, PGRMC1, PHAX, HSBP1, PDE12, EFHD2, INPP5J, MTFR1L, PRUNE2, EIF4H, RIMS2, CD47, LRRTM1, OS9, NGEF, CNTN2, EIF5, SCN1B, MVD, RPS20, FBXL15, CDC42SE1, CYB5A, RTKN, LZIC, ELAVL4, NEO1, CLU, MCCC2, HYOU1, VARS1, NAPA, PLGRKT, MYH9, DTNB, PPP2CB, GPX4, ETFA, ABCA2, PTK2, BRINP1, SDHD, ACTL6B, CPOX, MIEF1, FKBP1A, ATAD1, NRCAM, PIR, NOL3, PFKM, SPARCL1, CDH2, GNPAT, SLC12A9, SYNJ1, RAC1, SCN2A, FBXO6, ITM2B, EPHX1, ERMN, ACTN4, UBE2D3, FGF12, VAC14, AKAP6, EIF3A, IMPDH2, RPS14, UNC13A, ACAP2, BCKDHA, MRPL24, PRKCB, BCAM, FXYD6, SELENOT, GNA13, DYNLRB1, CRELD1, COX5B, PACSIN2, KIAA0930, RPS26, RPLP1, PCSK1N, PEX19, APEH, LLGL1, TCP1, SLC24A3, NUP54, GOLGA5, PCNP, TIMM9, GLRX, SH3KBP1, TSPAN2, RPL27, ATP1B3, PRKAG1, SIRPA, RAD23B, PIP5K1A, ANXA5, SNAP25, UGT8, SLC12A1, ALCAM, KCNC3, DDX39B, CCT3, EPDR1, GPCPD1, CRIP1, PLLP, PRPF19, ADRA1B, AGA, REEP5, AGT, FADS1, GNB4, CRYZ, YBX3, FASTKD4, GLO1, HEXA, GUCY1B1, CHMP5, ROCK2, PDE1C, PKLR, CHRNA4, PC, SCFD1, NIBAN2, HNRNPH2, PTPRF, ABCC8, PIP4K2B, HGS, ACBD5, NAA35, RNPEP, RPL6, UBE2N, JPT1, TIMM22, MYH10, SUPV3L1, YWHAE, PDK1, CHP1, AQP4, CTBP1, ABCB8, SCRN1, SHOC2, GCLM, TOMM22, ATP2B1, NUP35, DYNLL1, EIF2S1, MAT2A, EHD3, TMEM163, TIMM10, ZW10, ATP9B, GPM6A, SORT1, ATP1A1, SLC4A4, FAF1, LRRC59, EEF1A1, ACAT2, CAPRIN1, CRYL1, FYN, CNTNAP1, STX12, CLTC, PLCB1, LMBRD1, SPRYD7, PALM, CD59, IL1RAPL1, TMEM109, DBN1, MSI1, LYPLA2, ADGRL3, MACROD1, UBXN1, AHCY, EPS8, FTH1, MFN1, AGO2, TMEM41B, MCAM, MRPL38, NADK2, HDHD2, GUCY1A1, UQCRC2, SLC2A13, CNDP2, STOML2, CSPG4, PRKD1, RUSF1, DEK, AIFM1, SSR1, LUZP1, MLYCD, KYAT3, RPL18, SNX17, ATP2B4, ZNF830, CDH6, THY1, P4HB, XKR4, FDXR, PSAP, RPA2, AP1B1, INA, FUCA1, CUL5, AARSD1, GSTM1, NME2, PRRT2, SLC27A1, PLPPR3, PYGL, GRIA2, MRAS, COPG1, CAP2, SLMAP, HPCAL4, GOT1, SQSTM1, IL1RAP, ELOC, CAT, STRN3, PSME1, NME1, SCAMP1, MACROH2A1, TFRC, STMN1, NPHS2, GAD2, PIP4K2A, PUF60, CALR, PADI2, CIAO1, CNNM2, CACNA2D2, APBB1, CAVIN1, CRMP1, GNAI1, CLSTN1, OGA, ADD3, ARFGAP1, MRPL37, MARK3, PTGDS, CAMKV, PIK3R4, CTSZ, CAPNS1, OPLAH, NCAM1, NDUFS4, PSMD9, FXYD7, GIPC1, RAB21, CAMK4, HNRNPF, PCCB, EML1, DCLK2, RBM10, GABBR2, RPS9, TXNDC12, LYPLA1, CFDP1, GPC1, DDX46, PSMC2, DAB2, ADHFE1, C15orf40, FEZ1, RAPGEF2, SDHB, PJA2, MYH11, SLC25A25, NAE1, POMGNT2, RPS19, MYO1B, SCYL1, PQBP1, GOSR2, EIF2AK2, SLC25A20, CS, ADPRH, NUDC, NECAP1, PRDX5, SARDH, WDR44, CSDE1, ITFG1, LTA4H, TRAP1, FRMD8, SYNGAP1, LGI1, FBXL16, PPP2CA, ARFIP1, CRAT, MAP4K3, CDS1, SELENBP1, PLD1, RAB9A, ACBD3, RABEP1, HPRT1, RCN2, SACM1L, KCNIP4, VAT1, UBTD1, TMEM33, MOB1A, RGS7, PPDPF, GABRB2, PIP4K2C, NENF, SLC4A3, ANKRD34A, ARPP19, UBE2G1, PFKFB2, CSNK1D, ARHGDIA, SV2C, ALB, PEPD, DLG3, CSNK1A1, NDRG4, GAP43, AP2S1, PTGFRN, CD9, TMEM186, VAPB, PLPPR2, MAGI2, STX7, SRC, CRPPA, BORCS6, ACO1, NGLY1, ARFIP2, MYL9, AMACR, PPME1, MFN2, RGS7BP, DDOST, ISYNA1, ABAT, ZDHHC5, GFM2, RPL24, AK2, PGM1, SV2A, NMT1, AGFG1, MAP4, PRKACA, RCAN2, TMOD1, TOR1AIP1, CSPG5, NSF, SNX27, PCSK2, PDE4D, BLMH, CRK, YWHAZ, GNB2, ETFB, CADM2, RTN4R, RALB, GALM, APP, NPLOC4, UQCC2, MAP1A, APOE, ATOX1, PAK5, ATP1A3, VPS26A, PYGM, RER1, ILK, GSN, CLEC2L, PSMA5, KRTCAP2, GNG7, UFD1, RPN1, ATRN, AARS1, CDC42SE2, NLGN3, BRSK2, FABP5, QKI, SYN1, SUMO3, MAG, WDR7, SRP54, NAP1L5, SNF8, LIN7C, SLC25A11, NEGR1, KCNJ10, CLVS1, NIBAN1, COPS8, RRAGA, PARP1, ACTC1, ACP2, FEN1, KCNA6, RPS24, TBCA, RIDA, CDKL2, SERINC1, PAM, SNAP91, NDRG1, ADCY3, RPS10, PPIA, TPR, PHB1, GALE, PSMF1, GNA12, FXYD1, HSPA13, CD81, TPPP3, NUDT2, AKR1A1, SCN3B, AP3M1, GAD1, RNH1, DHRS4, PF4, INSR, PON2, NIT2, IPCEF1, HDLBP, FKBP4, KCNA2, NUDT5, SLC25A51, NLN, NDUFS1, DRAP1, ATP5IF1, ECH1, TMED5, HBS1L, ATP6AP1, RAB4B, SPG21, PPP1R1B, MYL12A, GPHN, GFPT1, TARS2, UBAP1, NDUFA5, NDRG2, GLUL, TXN, PNP, TSC1, RIMBP2, HAPLN1, SLC4A10, SH3GL3, STK39, DNAJC5, HPX, LSAMP, TARS1, UFL1, SLC25A18, OAT, HMOX2, CMAS, GORASP2, SRPRB, NEFL, MAPK1, TOP1, SIPA1L1, SIRT5, GNB1, NRN1, KCNC1, SYNRG, BSCL2, COX5A, NONO, STIM1, PSME2, HNRNPA2B1, KIF5B, TUBB, COTL1, ERAP1, ATG7, SCG2, ASPA, AAK1, FGG, GSR, MOB4, MAST1, HSPA1L, ALDH5A1, CTTNBP2, BROX, CLASP2, RALBP1, PYCR2, ADK, RILPL1, DCTN2, YBX1, NTRK3, GABRA3, EIF3B, GNAO1, HSDL2, CSAD, ISY1-RAB43, LSS, BPNT1, LRRTM2, LPAR1, ME1, PACSIN1, ENPP5, CIRBP, CAPG, NHERF1, S100A1, CDK16, DNAJA2, RTN4, SYNPR, CDIP1, SEC31A, MOG, MARK1, CALB1, CORO1B, COQ5, NUDT4, ACSL6, MPC2, ATCAY, SAR1B, CCDC51, BCAT1, PDHA1, NT5C3B, HDAC4, MPI, HIKESHI, CPT1C, PPP1R1A, RHOT2, ENPP6, ATP1B2, GSTM3, TMEM165, KPNB1, LASP1, NUP153, PLP1, RELL2, RASA3, HP, KHDRBS3, SOD2, ST13, C12orf43, ALAD, TPRG1L, PTGES3, INPP4A, SEC61A1, TDRD3, ALDH1A1, YES1, PRKAR1B, LYSMD1, LIMK1, CELF2, PDE2A, TM9SF2, SYNGR1, LRRC57, ALDH4A1, TMED2, CPQ, PHKA1, PPFIA3, ANKS1B, RPL21, FABP3, MYO1E, PDAP1, ARL6IP5, SLC25A5, ACOX1, FAHD1, HSPA9, MT-ND3, ATP5F1C, TRA2B, FXR1, SRR, BZW1, CAMK2B, GYS1, PEX14, CACNA1A, PHGDH, SKP1, CAMK2D, DLD, DBI, MAT2B, TANC1, CDS2, SLC8A1, PLPPR4, PITPNA, PPP1R7, PURA, HSDL1, GRIN1, RPL11, VCPIP1, RAPGEF4, SNRPB, WDR5, SS18L1, VDAC3, NSDHL, AGPS, SIRT2, KIF3C, PDCD4, ANXA6, MYO1C, RPS8, PLCG1, OCRL, SLC33A1, SUMO1, FAM162A, PRKCG, PEF1, ENO1, KCNN4, MARK2, GSTK1, ACTB, RAB13, BLOC1S2, KCNQ2, RPH3A, CCT2, BABAM2, JAGN1, RUFY3, CACYBP, PFKP, UBL4A, HOMER1, CAPZA1, NDEL1, ANKRD46, HOMER2, PLS3, ABHD12, THEM4, TRAPPC1, EDNRB, PTK2B, PANX2, GAK, PPP3CB, MOGS, ATP6AP2, NFASC, MAP1B, LYN, LIN7A, ERP29, FLOT2, YARS2, ATP2C1, GPS1, HPCA, COL1A1, KIDINS220, AKR1B1, EMC2, RAB14, IGSF1, ACSF2, RAB12, RPL19, NAA25, TIMM13, PIP5K1C, PPM1J, ATP5MG, TALDO1, DDB1, WIPF3, ZNG1A, NUDT21, VEZT, CAMSAP1, LDHB, ACSBG1, YWHAH, RWDD1, PPIB, GCLC, NQO2, MYBBP1A, RAB35, FUBP1, HDGFL2, YARS1, GMFB, GDE1, KYAT1, SYN2, DLAT, CLCN3, GLRX3, FLOT1, ELOVL2, UBC, AK3, SVOP, SIAE, RUNDC3B, CPPED1, AIMP2, DECR1, SCN2B, MIF, SLC25A46, CA1, LAMTOR1, ADRM1, RGS14, RABIF, ACADS, PRRC1, AFDN, SOD1, ARHGEF6, VIM, SPTBN2, VPS4A, MAVS, ADAM10, IDH2, GPT, CAPZB, ARHGEF1, PLPPR1, ISOC1, HACE1, ATIC, DAP, MPP3, MT-CO2, AKAP7, ZFR, SND1, NUBP1, SERPINE2, ENOPH1, MADD, RPL18A, AP1M1, GRM5, MTA1, PPID, HAPLN2, NDUFV2, GOLGA2, SNCG, SHC3, AFM, PSMB4, BANF1, GNAQ, GTPBP1, PPP2R2A, ITPA, MRPL41, PFN2, TFB1M, CARHSP1, SLC7A8, MTDH, PLPP3, RETREG2, CPT1A, GPI, PRKCI, EIF3H, VTI1A, PPP3CA, NUDT3, OGDH, PDE1B, DNM3, SF3B4, MPRIP, FAH, CASKIN1, PARK7, CYP2F1, ASAP1, ACO2, SELENOF, GALNT1, UNC13C, RAB1A, SYT2, DOC2A, MT-ND4, CLPX, CALB2, SLC25A3, MPST, MATR3, GABBR1, NCDN, ATP1B1, LAMP2, SNAP47, MAGOH, RHOA, ECI2, PRPS2, WDR77, PLCB4, CAMKK2, ANXA4, HTT, MAPT, ABCD3, HMGCL, TXNL1, ECHDC1, YWHAG, TTYH1, CTSB, RPL36, YIPF5, CDIPT, ADCY5, SPTAN1, PSMD11, MSMO1, MRPL22, PKM, ARCN1, LYRM9, VLDLR, AASDHPPT, UQCRC1, GCSH, COPB1, C1QBP, ABHD16A, HK1, MICOS10, PDXP, NUCLEOLIN, EMC8, RPL7A, RNMT, NCKAP1, CAP1, LHPP, BDH1, EPN1, RAB8A, ATP2B2, ACSL4, DPYSL4, ARRB1, PPM1E, ARFGAP2, SLC44A1, PSIP1, ERC2, CACNA1B, CPT2, PRNP, HSP90B1, UBLCP1, AP3M2, HIBADH, ETFDH, GSS, CAMK2G, PRPH, ARPC2, OLFM2, FH, ADAP2, RPS15A, UFM1, XPNPEP1, PGAM5, ADH5, SRGAP2, PCYOX1, CPD, TRAPPC2L, CLCC1, SYT6, GSK3A, RAB3A, AKR1E2, CHRNB2, S1PR1, TACO1, GSTM5, UBR4, CYB5R1, PANK4, AGRN, GFAP, ACADVL, NTM, RAB11B, APBA1, CAMKK1, EIF3J, AGAP2, SEC14L2, PRPS1, ACSL3, VPS52, SORBS2, TSFM, GDAP2, TUBB3, MRPS10, RTCB, EIF3E, ADD2, RAB10, SGTB, UCHL3, GRIN2A, CHGB, RBFOX2, CIAPIN1, ALDH7A1, SYT12, OXCT1, TXNDC9, PSMC1, DDAH2, CKB, HPCAL1, STX6, CYP4X1, SLC38A3, GABRA1, CAPN5, ACOX3, PSMB5, NAP1L4, VDAC1, ATP5MF, GAS7, MECR, DLG2, NUCB2, GNAI3, SNRNP200, BAX, H3C6, RALGAPA1, SYP, TWF1, SURF1, SPRYD4, LCMT1, PLG, GSK3B, ADD1, DDX1, FETUB, DHRS7B, SEC13, MYO5A, DNAJC3, KIF1B, SPAST, P2RX1, RMDN1, ENO3, PDLIM4, PCCA, RHOB, SEL1L, TECPR1, ATP5F1A, CDC50A, COPS4, CASK, CLPB, DLST, LXN, GJC2, HSD17B10, HSPBP1, EXOC8, ABCB7, AMPD2, RGS3, H2AC25, RPL31, MPZ, CST3, IAH1, EXOC5, ITIH3, KCNJ6, BRCC3, DVL1, CUTA, PDP1, ZC3H18, TRIP12, SHFL, GGT7, RASGRP2, CTNNB1, ATG3, NXPH3, KPNA1, PCYT2, VTI1B, NRXN1, HINT3, SCP2, PRKAR2A, RAB6A, NUMBL, ENSA, STX1B, H2AZ1, SLC4A2, MRPL9, MAP2K2, GPR37, PAK1, DHTKD1, LMNA, PSMA1, TXNDC15, RPSA, NLGN2, KIF2A, CAMK2A, TUBB2A, DCTN1, RAB3D, GABARAP, IMPA1, PVALB, DYNC1I1, APC, RAF1, CACNA1G, RPL17, EMC10, NOLC1, MAP1S, LGALS1, SLCO3A1, TGFB1I1, CHORDC1, SLC16A7, CPNE9, MAP3K12, PTPRN, UBE2F, TAGLN, GUCY1A2, TMED9, BCL2L1, TUBB4B, DPP3, UBXN4, DLG1, KIF5C, ATP6V1B2, NPM1, PRSS23, ABLIM2, SRSF2, HSD17B8, SNX3, FA2H, ACTR2, GAA, TMED7, UQCRQ, PTPN23, PSPC1, UBA3, CSTB, AKT3, METAP2, COX4I1, SLC24A2, JUP, ASL, RPS2, FUNDC1, NEFH, HADH, CLTB, ERC1, PSMC4, ALKBH5, VAMP3, MINK1, PMPCA, TSG101, GABARAPL2, DPYSL3, ATP2B3, TRIM28, SYN3, STXBP5, IDH3G, MAPRE3, OPA1, PSMB3, RAB3C, TUBB2B, RASGRF1, CNIH3, STRBP, SLC3A2, IQSEC3, USP7, NCBP1, RPL4, NUDT19, SMU1, PRKCD, ARL1, PSMD2, PLEKHD1, ACOT2, IMPACT, ARHGAP44, GABRG2, PTPN11, HADHB, C18orf32, C11orf87, STAT3, SFXN1, KCNMA1, ECHS1, WBP2, PSMA6, CTNND2, NDUFAF3, BCAS1, YWHAQ, IDH3B, SYNJ2BP, PSPH, ALDH2, PECR, THEM6, USP10, GOT2, MVK, OCIAD1, SERPINA1, CTSD, TSC2, RASA1, PDCD6IP, STK24, CDKL1, PRMT1, ESD, IDH3A, CUL3, ARL8B, EXOC3, PIK3R2, BABAM1, EMD, PRPF6, NFS1, RBMX, CDC5L, PHACTR2, RAB1B, SGTA, EIF2B5, SORD, AMPH, GIT1, PGRMC2, ACY1, VANGL2, NMRAL1, ASRGL1, RNF123, DCPH1, KRT5, TRIM9, PPP1R9A, RPL14, C11orf68, PRDX6, SST, PPM1B, FAAH, PIP4P2, GNA11, PRKCE, GALNS, ELP1, CSNK1G3, PCP4, CTSS, MLEC, SNCA, MPV17, NDUFA10, MAIP1, ACAA1, PPP1R14A, PPT1, H2AC6, NHERF2, NCEH1, LPP, UGT1A6, FMR1, RBMS1, PDE4A, ADGRL1, SHROOM2, RPL30, RRAS, PNPO, GJB1, KCNN3, NUP93, PRKACB, SLC16A1, STXBP1, VPS28, FIS1, ARPC1A, CSK, SLC9A1, EXOC2, AK4, CRYBB1, KIF5A, FDPS, TTC19, MTPN, POLR2M, GAMT, SLC17A7, SH2B1, RIPOR1, NPTN, PAFAH1B2, GSTZ1, FARSA, SSR3, RALA, FYTTD1, ZFAND5, ANXA3, PGK1, COMMD5, PREPL, CADM3, SIDT1, VPS33A, ACTA2, SHANK3, MAPRE1, FGA, USP19, SLC39A6, GTF2I, VCL, TIMM8A, SPG7, TPH2, SDHA, HEXIM1, VPS29, PSMA2, MRPS7, FAIM2, SHANK1, COQ7, GNAI2, EIF3I, BUD31, ACLY, VCP, TRAPPC4, EIF6, ENO2, AHSG, ILF3, PSMA7, PRDX3, OPCML, AACS, P4HA1, RAB8B, ARPC5, RIMS1, HNRNPA1, PDK2, ATP5PD, AP2B1, SKIC8, PTPN5, FABP1, SSR4, PELO, GRIPAP1, SCRG1, RPAP3, SULT4A1, ALDOA, SUGT1, RPS7, SCG5, PRRC2A, SHC2, NISCH, THRAP3, NF1, L1CAM, RPL13A, TAGLN3, SDCBP, HEXB, PLD3, NRXN2, ARMCX3, VAMP2, TXNRD2, USO1, PRKAR1A, LGMN, ARAF, EIF2S3, MRI1, HSPA2, PSMB1, PDXK, SNX1, DDT, TFAM, NAPB, PAFAH1B1, FDX1, BAIAP2, NECAP2, RPS6, IVD, CRTC1, ACTN1, ACSL5, TUBA4A, HNRNPK, PDPK1, SLC20A1, ERO1A, KCNA4, NIT1, SFXN5, AKAP12, AKR7A2, OSTC, HSPE1, RPS16, SCN1A, CORO1A, PAICS, BSG, DARS1, CSNK2A1, RAB3B, CD200, KLC1, RPL15, ECHDC3, RPL35A, HSP90AB1, DDC, GABRB3, HSPA5, TXNRD1, ACOT7, GRB2, CDC42BPB, FAM131B, SLC1A3, PICALM, MAGI1, MICU1, NEXN, HSPA4, RPS27A, CAVIN3, GNL1, GNAS, SAFB, GGPS1, LPCAT1, RPL35, HMGCS1, HNRNPD, MAOB, ACYP2, CBR1, FBXO3, DBNDD1, CAST, RETSAT, CMPK1, RBP1, UGGT1, XPO1, TRIM3, HRAS, SLC1A1, ATP5PO, PFKL, ATL1, NPTXR, CCS, ATP5F1B, ABHD1, ACACA, AQP1, CACNB2, EPHA5, PDIA4, GSTM2, CACNA2D3, PPIF, SCPEP1, VIPAS39, EIF3C, RAB31, CLIC4, GRPEL1, PHACTR1, FADS2, SNU13, PPP1CB, ROGDI, TKT, PPP2R1B, PSMA4, PALM2AKAP2, SLC2A3, VPS45, UBE4A, APEX1, RTN1, GLS, PLBD2, POLR2E, GDPD1, IGFBP5, GMPS, RABGGTA, PDCD10, CISD1, CCDC47, GYG1, PPM1H, NRDC, LMAN1, SH3GL2, MDH1, ATP5PB, COPB2, IDE, EPN2, LAP3, CD82, ADRA2A, NDUFA11, ALDH3A2, SHANK2, HDGF, STN1, RGS6, ATP6V1F, RPL27A, CDKL3, ATXN10, GPD1, RPL3, ENTPD1, LMF2, PRUNE1, DNAJB6, HSD17B4, RPL23, DNAJA1, CLIC1, TSC22D4, HMGCS2, TOP2A, CYCS, NF2, ZWINT, GAB2, M6PR, EIF2B4, BKGD, IDH1, MT-ND5, MDH2, ARMC10, MLLT11, PITPNM1, SMPD3, DLG4, AGPAT4, ARFGEF2, SNPH, HDAC1, TRAPPC13, FGB, DNAJB11, LRRC8A, TCEA1, RBBP7, EIF5B, TIMM44, SRA1, BAG5, STIP1, ELAVL2, SELENOW, DPP10, CLIP2, CDC37, STX8, XRCC1, CAV1, YKT6, DHX30, EPB41L1, UBL3, CR1L, CPS1, CCT5, CD44, LETM1, PPM1F, SNCB, OLA1, STRN, EDF1, MAPK3, PRKCA, RPL22, NUDT9, NAXE, ACTR3, EIPR1, IMMT, PI4KA, GRK2, ALDOC, CAMK1, C9orf72, SLC38A1, CTSV, ACY3, ALDH1B1, ARFGEF1, TBCEL, CFAP36, GSTA2, PSMD13, MT-CO3, GLG1, PREP, DAGLA, MCTS1, PCYT1B, CACNG8, WASHC1, RAP1B, CNTN6, PREB, SLC7A2, CHCHD4, ASNS, CALCOCO1, SYT1, HCN1, NUTF2, MGRN1, NUP155, BCAN, GHITM, GOLGA7, COPG2, GBA2, ELOVL5, FTL, MSN, HSPH1, SART1, PURB, PFN1, TDRD7, TAOK1, RNPS1, SET, SMC1A, BLOC1S1, BEGAIN, GRM3, CLTA, CC2D1A, PTPRZ1, EMC3, TMX2, EEF1A2, IST1, GABRA4, TRH, WASF1, KCND3, NEDD8, FBXO7, GTF2F1, RSRC1, MCCC1, RPL12, HAGH, ETF1, RPS11, TMPO, CRP, SLC6A1, WIPI2, TMCO1, VSNL1, GLUD1, FABP7, DLGAP4, GRIN2D, GMPR, DCX, PDIA3, PRKAB2, GFPT2, CNRIP1, HSPA8, SLC6A17, PCYT1A, ABI1, BIN1, RAP1A, SCCPDH, UBE2V2, NELL2, RELN, GRM8, ALDH1L1, CADPS, PPM1A, NCALD, SLC5A7, CYLD, ACSL1, GRIN2B, CHGA, PSMB2, ASAH1, XPNPEP3, ITSN1, NAP1L1, EEF2, HSP90AA1, ABCB9, LMNB1, RHBDF1, DYNC1LI2, CHCHD6, LRRC4B, KRT18, NIF3L1, LHFPL5, TOMM70, MRPL40, SEC22B, RPL13, PHLPP1, RARS1, NR1I2, RAN, PLCL1, ARF3, ARSB, TMOD2, DPYSL2, SMARCE1, GSTO1, SLC6A6, DYNC1LI1, PPP5C, ABHD10, PFDN2, ARHGEF2, LANCL1, DGKZ, KLHL17, COQ9, PTN, UQCRHL, APBA2, AIP, DCTN4, DNM2, ABHD6, SLC17A6, PRKD2, ATP5F1D, ATP1A2, GRIA3, AP2A2, GPD2, ARL2, SLK, MAPK10, RAP2B, SRCIN1, SERPINB1, OSGEP, NPTX1, CALU, HIBCH, ATP5MK, PGD, ARFGAP3, EIF5A, ECI1, MAP6, ITGA7, LONP1, CA3, UBA1, CAND1, ELP2, RPS4Y1, PEBP1, TSLIG3A, LRRC7, CLSTN3, CDK5, HSPD1, MRPL2, RPS18, CANX, RPL9, PFKFB3, RPS28, OGT, COX7B, TF, BSN, GLTP, CDC42EP1, FN1, SSB, AP2M1, EHD1, CYP51A1, DHPS, CCDC22, WARS1, ADNP, MAP2K5, PTP4A1, CLDN11, EPHA3, MAPK8IP1, LAMB2, RIMS3, NOVA1, PAFAH1B3, CTSH, NAGA, STMN3, NFIA, TOMM20, PPP1R11, ABCF1, EPHX2, FARS2, PABPC1, SEC11C, CYTH2, CNR1, LRPPRC, DBNL, CORO6, REM2, SV2B, UBE2D2, PRKAA1, RPL26, CAPN2, MAOA, POR, ACAT1, MT-CYB, PCLO, LAMTOR3, RBM4B, TENM2, KRAS, PIK3C3, PTPRA, C8orf82, APOA1, GRIA1, DPP7, KCND2, ADH1C, NUCB1, CLIC6, GPR37L1, G6PD, ARHGAP35, TUBA1A, KHSRP, CLYBL, EIF3G, STAM2, SMPX, EIF4E, GLOD4, PPP1CA, SLC32A1, PLAA, AKAP1, SUCLG1, ATAT1, SLC12A4, FNTA, SUMO2, PDHB, FASN, HP1BP3, CRKL, CFAP418, CHM, CSTPP1, PLXNA3, ADCYAP1R1, ACBD6, RPLP0, GPX1, ATP6V0A1, CD151, HNRNPM, RPL10, TPD52L2, PTPRS, CDV3, PRPSAP2, SARNP, MLST8, KHDRBS1, SAE1, DNM1L, TMEM106B, TKFC, FKBP8, SLC15A2, MEMO1, CNBP, CNKSR2, LAMP1, DLGAP1, ABHD14B, PRDX2, TRAPPC3
Column: NIHMS1537431-supplement-4.xlsx-Total_LGN_proteins-Proteins_in_total_LGN_sample_non-biotinylated
Caption: because of the relative enrichment of these proteins in the presynaptic compartment (Figure 5A; **Table S3**)

Genes (679): CNKSR2, HAPLN1, NEFM, MTX1, NDUFS7, ZFPL1, DAAM1, CASKIN1, SYNPO, ABCD3, NT5E, GNB5, RUFY3, ARHGEF9, PCBP2, RHOB, SSR3, ACTN3, LRRTM4, DGKE, TAGLN3, IGSF9B, CA4, SRCIN1, CHTF8, PURB, CHMP2A, DYNC1LI2, BRSK1, EPS15L1, NDUFS2, EPS8, HYCC2, RPL11, BCAS1, HIP1R, C1QTNF4, DGKB, MYO6, RGS20, SYN3, ATAD1, CLU, KIF5A, MAP6D1, MYL6B, MLF2, CDKL5, RPS11, RPS6, BCAN, MARK1, FNBP1L, FARSB, NGEF, ANK2, RPL31, KCNQ2, DCUN1D3, ARVCF, NCDN, ARHGAP32, HEPACAM, RPS2, BSN, AFG3L2, TBC1D24, CACNG3, TMEM132B, SORBS2, TUSC3, NDUFA10, APC, NRCAM, CACNA2D1, RPL8, GPHN, NUMB, CORO2B, CLASP2, CACNA2D2, FBXO41, JUP, GNA13, ANK3, DLGAP3, NBEA, NCKIPSD, ARHGAP33, ATAD3A, TUBA1A, GRIN2D, GABRA4, HSPA12A, NRXN1, CTBP1, LMO7, C2CD4C, RDH14, CDK5, CHMP4B, DECR1, PLEKHA6, SYT2, GIPC1, CAMK2A, MPP3, KLC2, EXOC6B, SRPK2, LGI3, ITSN2, NDUFB6, TRAPPC3, NECAP1, DNM3, ATP1A1, DNAJC11, FYN, PRKACB, PAK5, ARPC2, BDH1, SGIP1, PTPRS, MYO1B, PDE2A, RASA3, BTBD17, TRIO, CYFIP1, SPECC1, RIMS2, GABRA3, MAPK1, SYT5, GNA14, JPH4, TMOD1, SNAP25, HADHA, GRIN2B, HAPLN4, EEF1G, PREB, RPLP0, STX16, GRM2, VTI1B, ARHGAP26, NOS1, AUH, OGDHL, RHOG, EIF2A, LGI1, KIF2A, LRRC7, EXOC2, SHANK1, KALRN, PRKG2, PPP1CA, GNA11, ATP8A1, RPL27A, MYH11, GNG12, CBR1, PRRT2, AP2A1, DLG4, PAICS, TJP1, PPP2R5E, GOLGB1, PPP1CB, VPS11, RPN2, CDH4, ANK1, PACSIN3, CAPN5, CORO2A, PURG, PLCB4, PCLO, CNTNAP2, CSNK1D, EFR3A, NAV1, DIRAS2, GABRA1, FARSA, CAPZA2, DDN, CYLD, RPL14, RPL7, RAP2B, SHISA6, CNTNAP1, PRDX2, ELMO2, GOLGA7B, TRIM46, GPRIN1, DNAJC13, KCTD12, ATP2B4, ANKS1B, DLGAP1, STUB1, MSN, SLC1A3, GPD2, BEGAIN, ATP1A4, PANX2, RPS5, ARMC10, SLC27A4, KCTD8, UNC13B, KCNAB2, AGAP2, SLC25A12, ICAM5, NEBL, RAPH1, CACNB1, CLIP2, CDK16, GPC1, DST, RPL34, DHX30, RPL27, FAM131B, CSNK2A2, RPS3, GPM6A, ARHGAP39, PIP4K2A, GLIPR2, EPHA4, DMWD, CEP170, ADD3, PSD, CRTAC1, CDC42, ADD2, ARPC3, RPL6, PRKAR1B, PPFIA1, AHCYL1, LRRC59, RAPGEF2, NIPSNAP1, FAM171A2, RPL21, PSD3, IQSEC2, TOM1L2, DLGAP2, SHANK3, MFF, DDX1, CHCHD3, ERC2, RHOT1, WIPF2, OGDH, RIMS1, STXBP5, MAP2K1, GABRB2, DACT3, EXOC3, NPM1, GJA1, CAMKV, FMNL2, RPL7A, CCDC47, ENPP6, CCT2, LPCAT4, RAB14, WDR48, DDOST, DAB2IP, RPS15A, VPS16, L1CAM, ASTN1, GNAL, GNAI2, KCNA2, CDH2, NPTN, BCR, MTDH, WDR47, ACSL3, CTNND1, BAIAP2, CYTH3, GNAQ, EXOC4, DOCK4, LRRTM3, HPCA, WASF1, NCAM2, TMEM163, LIN7A, LMTK2, GNAI3, EZR, DLGAP4, CALCOCO1, STRN, RPS18, SNAP23, PRRT1, EXOC7, SCAI, TNR, MPP2, LY6H, PGAM5, IQSEC3, ABLIM1, GNG3, TAOK2, ACTR1B, NFASC, GLG1, RPL4, ASAP1, STX12, SYNGAP1, ARPC4, AGK, CLIP3, AIFM3, GRIN2A, EXOC1, MYO1C, RPS8, DES, MYH14, RALA, RPS25, DDX3X, ATP4A, GNAS, MPRIP, USP31, ATP2B1, PPP1R9A, GNAZ, GDAP1, UQCRC2, ILDR2, ACTR1A, CCT5, ADAM23, AP3B2, ELFN2, SEC61B, HDLBP, CCDC127, ATP6V1H, GRIA4, PPP1R9B, CTNNA1, RGS7, OMG, PRKAR1A, STX7, CORO1C, ACTN1, ITPKA, ACTN4, ELFN1, TAOK1, SPIRE1, RAPGEF4, AGAP3, SAMM50, KTN1, SLC25A22, SLC25A11, LZTS1, YWHAZ, ABI1, RPL24, HDAC11, GRIP2, AIFM1, ARHGAP44, YES1, ARFGAP3, SYNGR3, PHLDB1, RPL28, CYFIP2, AMPD2, CACNB3, CIT, STRN4, ARHGEF2, CKAP4, EFR3B, KIF5C, FMR1, FLOT2, COXFA4, PPFIA4, CACNA2D3, SFXN5, CDH13, CACNA1B, SIPA1L1, EXOC8, SEMA7A, PITPNM1, HNRNPM, TTC7B, CTNNA2, SND1, WDR37, HSD17B4, OLFM1, ABLIM3, RGS9, PTPRD, PACS1, NDUFB8, DOCK3, CACNG8, RPL12, CAPZA1, FARP1, RPL26, NDUFB4, CCNY, CAMK2G, RAB15, MARK3, SYP, PICALM, SYNCRIP, MARK4, GRIN1, RAB35, FRY, CYP46A1, PCDH10, ABCB8, DNAJB1, NDUFS3, PRICKLE2, TBC1D10B, MYO18A, FAAH, CHMP1A, SBF1, NEFH, GABBR1, PLEKHA5, PKP4, SLC4A4, PYCR2, TAMALIN, RPL17, IDH3A, DCLK1, MINK1, DMXL2, PHACTR1, LETM1, C2CD2L, DOCK1, SH3KBP1, SHANK2, DYNC1LI1, SLC17A7, RPL5, GRM5, CDK17, PALM2AKAP2, CCT6A, PPFIA2, IMMT, LRRTM2, NDUFA2, KCNA1, VCAN, HSPA8, CASK, PHB2, NHSL2, CNTN2, HSPA1L, FMNL3, FAM120A, MACF1, GRM3, MARK2, DHRS7B, CCT8, ATP6V1F, SORBS1, IGLON5, ADD1, CORO1B, GPR158, RPL36, NCAN, RALGAPB, ELMO1, RASGRF2, CDC42BPB, EEF1D, IQSEC1, CSNK2A1, SLC12A2, MTMR1, STX1A, GABRA2, HOMER1, ADAM22, ALPL, IGSF21, DLG3, MYH9, CLASP1, SORCS2, SIPA1L2, RAB1B, ACTN2, RYR2, TJP2, CDH10, NUMBL, RASAL2, VPS45, PHGDH, WDR7, PALM, CACNA1A, SFN, LIN7B, CTTNBP2, ATP2B2, RPL35, ROGDI, ADAM11, SHISA7, PRKAR2B, ACTR2, MYL6, LIN7C, KPNB1, MTCH2, ARC, SNAP47, TRIM3, PRR7, GNG7, EIF4G3, GABRB3, PITPNM2, SLC2A1, RAB11FIP5, ARHGAP21, SRC, SLC12A5, TRAPPC9, HCK, RPL23A, RRAS2, ATP6V1G2, CTNND2, CCT4, ITSN1, CCT7, PAG1, CACNB4, RIMBP2, JPH3, RAB11FIP2, DNAJA1, ABCD2, KRAS, TUBB2B, ABLIM2, RPL19, LMTK3, DDX5, MAP4K4, CYTH1, GRIA2, TRAF3, NRXN3, TWF1, NLGN3, ATAT1, RPL29, AP1S1, ABI2, MOG, RPS17, LRRC8A, RPS14, KCTD16, CNTN1, DLG1, WASL, PPFIA3, PLCB1, RPL32, GRIA1, SLC3A2, GABBR2, GNB4, AKAP5, ATP2B3, PRRC2A, SNPH, PABPC1, GRIA3, STX6, PPP1R12A, MAST3, FRMPD3, LINGO1, ENAH, OLFM2, FMN2, RPL13, PPP1CC, IGSF8, SLC25A13, EXOC5, ATP6V1G1, PRDX1, NCLN, DCLK2, PLEC, GNG2, SYNE1, CKAP5, MYO1D, CSNK1E, RPL18A, SLC27A1, DNM2, SYT7, DNAJB6, WASF3, G3BP2, NLGN2, NDUFA7, FLOT1, RPL13A, ZNF365, CHCHD6, HOMER2, VPS33A, UNC13A, GPRC5B, CACNA1E, NDUFS6
Column: NIHMS1537431-supplement-4.xlsx-Data_Figure_S5C-Unnamed_1
Caption: because of the relative enrichment of these proteins in the presynaptic compartment (Figure 5A; **Table S3**)

Genes (195): RPN1, HSP90AA1, MDH2, ACTR3, PRDX5, NCKAP1, SYN2, CNP, AAK1, SLC25A3, DYNLL1, VAPB, COX6C, VSNL1, HK1, COX5A, RAB3C, MAPRE3, GFAP, BIN1, NDUFV1, PFKL, ATP1A2, COX6B1, ATP6V1D, ATP1B1, YWHAG, CAMK2B, COX5B, TUBA1B, UBE2V2, AP2B1, GAPDH, GNAI1, SV2A, EEF1A2, CLTA, CKB, CADPS, TUBB3, CLTB, ATP6V1A, HSPA5, MYO5A, RAC1, UBA1, ENO2, STX1B, DLAT, ENO1, SEC22B, TCP1, RPS28, SLC25A18, RTN4, DYNC1I1, BASP1, ACTG1, VAMP2, GNB1, VDAC2, MYL12A, DBN1, MAP1LC3A, TMOD2, VIM, NME1, OPA1, TUFM, VDAC1, CTNNB1, ATP6V0D1, SLC1A2, DLST, CAPZB, CAMK2D, CLTC, YWHAH, CCT3, CEND1, LASP1, DNM1L, SFXN3, DPYSL3, TUBB, RAP1A, GIT1, RAP1GDS1, INA, GLUL, HSPD1, SYT1, ATP2A2, ATP1A3, OPCML, HSP90AB1, PGAM1, ACAT1, ARF1, VAMP3, HSPA2, SLC25A4, NTM, ARF3, PFKM, NEFL, RPL38, CAND1, CISD1, DPYSL2, GAP43, STXBP1, COX4I1, DNM1, ATP6V1B2, DNAJA2, SACM1L, GLUD1, PDHB, SRPRB, DCTN1, PFKP, THY1, MYH10, AP1B1, HADHB, TUBA4A, RPH3A, KIF5B, DLD, PPP3CA, UBE2N, ALDOA, VCP, PDHA1, SYNJ1, PI4KA, EEF1A1, PHB1, AP2A2, YWHAQ, ATP6V1E2, NEGR1, YWHAB, MBP, CS, TUBB2A, NAPB, LSAMP, CFL1, DNAJC6, PURA, NCAM1, NSF, PPIA, UBC, ATP6V1E1, ARF5, ERC1, SLC25A5, DYNC1H1, GNB2, DLG2, PTPRZ1, HSPA9, ATP6V0A1, TPPP, DCTN2, PLP1, VAPA, AP2S1, TPM3, RTN1, CRMP1, PPP2R1A, ACSL1, NDUFS1, UQCRC1, GNAO1, YWHAE, RAB11B, DYNC1I2, ATP6V1C1, SNAP91, RHOA, SYN1, PRKAR2A, MAPT, APOE, UQCRFS1, STOML2, ACSL6, AP2M1, VDAC3, AMPH
Column: NIHMS1537431-supplement-4.xlsx-Data_Figure_S5C-Unnamed_5
Caption: because of the relative enrichment of these proteins in the presynaptic compartment (Figure 5A; **Table S3**)

Genes (316): ARF4, RAB21, PSMC3, PLEKHO1, NUTF2, PGK1, PC, ACO2, S100B, SDHC, NCEH1, PDE3B, TPRG1L, MPC1, KRT1, PSMC2, CSTB, ALDH5A1, PHYHIP, FABP3, PSMD6, TUBA8, ACTB, PRDX6, SET, ACLY, IDH3G, NDUFA9, CORO1A, NME2, PNPO, ALDOC, DPYSL4, PSMA4, PIN1, PSAP, ARHGDIA, SUCLG1, CDS2, VAMP7, PPIF, GCSH, STMN1, PSMA1, RAP1B, CISD2, ASAH1, GMFB, EEF2, SOD2, BCAP31, TUBA1C, ATP5MK, PSMD2, ARL8B, ATP5PB, HINT1, SH3GL2, TTR, TOLLIP, NAPA, LRPAP1, ANXA2, UFC1, CYCS, PPP5C, ATP5F1C, SEPTIN5, DBI, ACTG2, MADD, GLS, SUCLA2, HPX, KRT76, ACSL5, LONP1, ATOX1, RAC2, PAFAH1B1, THEM4, PPP3R1, CALB2, H2BC5, TAF3, PHYHIPL, AHCY, H2BC17, PPIB, ECHS1, C1QBP, TXNRD2, SUMO3, NAP1L4, HIBCH, APOD, RAB43, EFHD2, RPS27A, PPM1E, PFN1, HBB, FAHD2B, ATP5MG, APOA1, SCAMP1, GPI, AHSG, ACAT2, SLC25A25, JPT1, TMA7, FGF12, ACOT7, SNCG, MAP4, TKT, RANBP1, PPP2CA, ACYP2, GOT2, DARS1, EIF4A3, CD59, RTN3, PACSIN1, HSPA4, SUB1, ACTC1, P4HB, HNRNPD, IMPACT, ATP5PF, H2BC1, TIMM10, PCCA, NEDD8, OXCT1, MT-ND5, GPRASP1, PPP2R1B, SUSD2, MTPN, TBCA, NUCLEOLIN, PRDX3, HRAS, HCN1, TOMM70, RAD23B, GOT1, ATP5IF1, MPC2, ATL1, DYNLL2, H2AZ2, CYB5A, WARS1, PDXK, CPLX1, CPLX2, FH, ATP5F1B, KRT5, TUBB4B, SDHB, TST, FSCN1, SUMO2, MYL12B, PCYOX1, BCKDHA, GDI2, RAB3B, DDT, ABAT, HSPE1, ECSIT, CAP1, PYGB, ATP5MF, PPA1, NSFL1C, TOMM20, MAP1B, PITPNA, CACYBP, FTH1, ACTA1, KMO, SNCB, EIF5A, ALB, SKP1, GRB2, AKR1A1, SAR1B, CCDC91, ARFGAP1, RAB1A, MCCC1, MDH1, RAN, MSRB2, GDI1, SCRN1, EPB41L3, NDUFA12, FMO4, GSTP1, GLRX, RAB26, HSPA4L, FASN, WDR1, GLRX5, NDUFAB1, MAP1LC3B, TF, PAFAH1B3, CLN8, H2AZ1, ADH5, MIF, KAT6A, PARK7, REEP5, RAB3A, NFS1, SEPTIN11, HIBADH, IDH3B, PSMB3, NUP62, G6PD, MAOB, SDHA, ATP5F1A, PSMB2, SBDS, H2AC18, CLIC1, ATP5PO, KNG1, EIF3J, PFN2, ALDH6A1, KRT14, RPLP1, H2BC11, CUTA, H2BC15, ATP6AP1, STIP1, SCCPDH, MAP2, ACTA2, EIF2S1, CANX, FABP5, SNCA, MTOR, ANXA6, VPS4A, DENR, SPTAN1, MACROD1, PGRMC1, TPPP3, LGALS1, PPP2CB, PDIA3, NRAS, STRN3, MYL9, UCHL1, PLS3, NDUFA8, DHRS1, MAP1A, RHOC, HNRNPA0, CNRIP1, PAFAH1B2, HNRNPK, H2BC9, ATG3, PEA15, ARF6, BCAT1, H2AC20, GATD3, ADGRE1, OLA1, VPS29, ATP5PD, BIN2, ST13, ERMN, NONO, UQCRHL, PDCD6IP, FKBP1A, HPCAL1, ATP5F1D, SEPTIN7, ARL11, CALR, EPB41L2, TXN, PSMA2, PEBP1, EMB, PSMB1, PTPA, GSTM5
Column: NIHMS1537431-supplement-4.xlsx-Data_Figure_S5C-Unnamed_9
Caption: because of the relative enrichment of these proteins in the presynaptic compartment (Figure 5A; **Table S3**)

Paper: PMC6707540 (part 4 of 4)
